Source: Rummagene, which extracts columns of genes from supplementary tables. Genes are given as human symbols even where the study used another organism, and not in the table's order.

Genes (1874): SPRR2D, PECAM1, SLA2, SCEL, SMIM10, MFAP5, SYNM, AMD1, TMEM79, MFRP, APLF, ATP2B1, ITGA1, ZC3H12C, SCUBE2, RIPOR3, CYSRT1, PLSCR4, SERPINA3, DOCK9, GBP5, BICC1, SGCB, YAP1, S100A9, MMD, PCDHB16, TNXB, PRKAR2A, TNFRSF11A, MYO1G, PARM1, OTULINL, TLR4, IKZF2, ELMO1, GGT5, SH3BGRL2, FGF2, RRAGD, LYPD3, SLITRK5, CERS3, HLF, PARD3B, IL17RD, STEAP2, ARHGAP25, CAPN14, NPR3, GNG2, KRT6B, POU3F1, CELF2, PROX1, KALRN, SIMC1, ARLN, SH3BP5, FAM3B, USHBP1, GLI2, MEOX1, EPB41L5, HLX, SYNPO2, EBF3, SHANK3, CMYA5, CD93, PTGFR, CKMT2, TAL1, NFATC4, IKZF3, CRYBG2, CHST10, TMOD4, MYO15B, LGALSL, POSTN, CAVIN4, GPX7, CD4, SPN, MFAP3L, FLT1, VASH2, PPP1R1B, OLFML2B, ZNF470, SYNE1, MRO, LNPK, NFE2L2, PTPRC, LAYN, ADAMTS2, SH3RF3, NPPC, C2orf69, CGREF1, MEI1, CNTN2, SLC19A3, ATG9B, CYBB, PCDHB4, VSIG10L, CSGALNACT1, SIPA1L2, DOCK11, FAM20A, ITGBL1, MED13L, SP4, FUT3, HCST, POF1B, PRUNE2, KCNJ11, PDK1, MAP3K1, PLAC9, MYLK3, SGPP2, SLC7A2, CFD, ATP13A4, GRK3, PLA2G4D, SCARA5, SPOCK2, SLC1A1, PHACTR2, PDE4B, FAM124B, CYS1, ZNF71, HBB, GNG11, ARHGEF6, STX19, SOSTDC1, IL36A, CYGB, NOS3, ZNF750, KHDRBS3, RPS4Y1, GPR162, OSBPL8, TRABD2B, ITGB2, JCAD, COMP, MYOM1, SPRY4, DNM3, RAB37, ARMCX3, RBPJ, EMP3, ELF5, GPX3, NKD2, LDLRAD4, IGDCC4, PDLIM5, ECM1, FXYD1, KIAA0232, NOTCH4, SAMTOR, PHIP, ATP8B2, FLG, CPQ, EXPH5, MYL3, CSTA, OLFM1, HS3ST3A1, VSIG4, ACE, PDCD1LG2, ZNF430, SPRR2A, FARP1, KMT2C, CD84, PRSS3, ARHGEF26, PCDH19, TEX101, FTCDNL1, HLA-DRB5, SBSN, CD33, CAMK1, KLF15, EVPLL, CHIT1, CPE, FCGR2B, COL14A1, VASN, KLHDC8A, NREP, PCDHGA2, MAP1LC3C, REEP2, MYOT, ROR1, LMOD1, KLF2, ACVR2A, CPXM2, PTGIS, ATP11B, LOXL3, RECK, SHOX2, ARHGAP6, MAGI1, KRTDAP, ANPEP, TMEM47, NOD2, SNED1, DCHS1, CCDC69, ADAMTS4, LTBP1, PPL, FGR, DEGS1, PLPP3, ANKRD12, WASF3, FAM25A, EVPL, MAB21L4, BCL6B, BCL11A, PTPRE, EGR2, HSPA12B, ZHX3, SPRR3, MXD1, LZTS1, CCDC152, TRIL, RUNX1T1, MX2, PLCL2, TWIST2, TMEM25, KRT13, DUSP16, PLIN2, CRACR2A, FLI1, SH3GL3, TFF3, HSPB2, SERPINB12, GYS2, FAM171A1, DPYSL2, ASPN, ACP3, TCAP, PCDH18, NEXN, LRRC4, CTLA4, GNAL, BATF3, KANK1, IL2RG, SORBS2, WNK1, ANGPTL7, CCL4, HMGN5, ALOX12, GALNT14, GSTA4, HACE1, FGF5, MUSTN1, NKAIN1, PDE12, NRROS, RBMS1, NOTCH2, SMIM5, ITM2A, NPAS2, PLIN1, SIGLEC10, SDR9C7, LAMA2, PLEKHG1, OXER1, PKHD1L1, SLC6A17, DNAJB1, CHN1, GPR157, NRP1, GALNT5, RAPH1, NYNRIN, VCAN, MXI1, GHR, CHIC2, MYO18B, TMTC1, NLGN4Y, ZDHHC15, CYP2C18, ANXA1, CALHM5, ENG, CACNA1C, C1orf162, CYFIP2, WASHC4, CIDEA, CYP27A1, DPEP2, CDIP1, PTPRM, CNOT6L, S1PR3, HDC, EGR1, FAXDC2, HCLS1, MS4A7, NCOA1, SLC39A10, IRAK2, C7, TENM3, SETD7, CDH11, CSTB, PMP22, ZNF354C, ZSWIM5, LCK, KCNAB1, RELN, LSP1, MANEA, PLXDC1, L3MBTL4, JAM2, CCN2, CILP, TFPI, CASD1, NCALD, ITPRIP, DUSP8, COXFA4L2, NOSTRIN, MLANA, COL6A1, CLSTN2, VAMP5, DSEL, USP9Y, KCNQ5, SRL, LRRN3, KDM7A, SFRP4, MYO1F, PLA2G7, SV2B, INMT, AQP3, KLHL15, CES1, RHBG, RXRG, ZNF300, TMEM200A, TPSB2, LMOD3, IGFL2, RERGL, ELOVL4, CALML5, PNMA2, AP1AR, GRHL1, KDR, FMNL1, CD34, GRIN2A, TPRG1, CD55, GBP6, GPIHBP1, TMEM65, GAB2, SRGN, MAST4, SEMA6A, FHIT, PDGFD, CDK14, CYSLTR1, ADAM33, SLC25A25, ATP10A, CASQ1, IL6ST, ROBO1, USP6NL, PPP1R14A, FABP3, ADAMTS5, C1orf115, BCORL1, PDE7B, LY75, RBM47, SCN1B, AREG, PPM1L, FAM135A, TNNT3, LTBP2, ARHGAP9, CCDC186, ANGPTL2, FBP2, PDZD4, NFIA, MLPH, LGALS7, TIPE3, FES, ALDH3B2, NKD1, LGI4, AFF3, ACTC1, CCR4, RNASE7, NCF4, FABP5, ANKRD37, CD24, LILRB5, UBE2B, KRTAP3-2, LDB3, B3GALNT1, ZFY, ADPRH, CLIC5, PLXNA4, ST6GAL2, GIPC2, NR4A1, RNF157, KAT2B, CDC14A, CD209, ATL1, LILRA5, CTSK, FFAR2, SIGLEC1, LAMB4, APBB1, MT1G, DNAJB5, KCNK7, RNF222, FNDC5, EMCN, TNFSF14, GPC4, SPARCL1, WAS, LAPTM5, RDH12, GLIPR2, DENND2C, ZNF853, ATP6V1C2, HERC3, SLC22A17, PALMD, DAAM2, TMEM98, IFI6, ALDH1L2, VASH1, GUCY1A1, XKR6, DEPTOR, CNST, IFFO1, MGAT5, ATP1B2, PPM1K, FHIP1A, PDE9A, CLEC11A, RAET1E, PGF, CARMIL2, LRRN4CL, GFOD2, PIK3R1, RSPO1, ASTN1, HECW2, MPZL3, NR1D2, ATP6V0E2, FAM149A, GZMB, TNFRSF19, HMCN1, AFF4, IL1R2, SACK1C, GALNT15, LONRF1, CD8B, YOD1, ZDHHC21, NAAA, CCDC141, NFATC2, TNFRSF8, DGAT2, PIK3AP1, TF, SHROOM4, RNASE6, FSTL1, EIF1AY, RASGRP4, KANK3, STARD8, SNX20, SNTB1, NXPH3, COQ8A, HSD17B11, CPPED1, BTNL9, RELCH, SPRR2G, GNG12, HOOK1, ITGA11, MPP7, PCOLCE, ADRA2C, HOOK3, OMD, EPS8L1, SELENBP1, DUSP1, LRRN1, MYO7A, CASQ2, SHC2, NRN1, THBS4, PGAM2, ZEB1, VWF, NRXN2, ARMCX4, KLF6, IL2RA, ZMAT1, FAM180A, LYPD2, TNFSF12, TBXAS1, ITGAV, VLDLR, LONRF2, FMO2, KLK7, OSBPL6, TCEAL2, FNDC1, FOLH1, PKIA, RAI2, PTPRG, HK3, PDE1A, IFFO2, IRX6, MAP1LC3A, C5orf63, PLD4, ZNF185, ACACB, FOSB, RASAL3, CSF3R, MAFB, FCGBP, CCDC112, ANKRD22, HLA-DPB1, GPR143, AVPR1A, SPRR1B, ZBTB47, KCTD17, GPRASP1, ACSS3, LRIG1, MRGPRF, CYP2U1, TMPRSS11F, CALML3, KLHL41, GRIK3, RASD1, JUN, ANKS1B, IQGAP2, TMEM119, DACT2, FBXO30, UGT1A10, SORBS1, GRID1, IRAG1, TP53AIP1, HLA-DPA1, DDX3Y, TIAM1, PYGM, KAZN, FCGR2A, MYCN, CD36, PAPSS1, TMEM132B, NCKAP1L, RASSF3, TSC22D2, FETUB, CSF2RB, OCA2, HS3ST3B1, N4BP3, MYL9, CYB5R2, LAT2, RORA, C3, FKBP5, ACTN2, FAM124A, DDR2, SLCO2B1, CDH5, P2RX7, AQP9, CPEB4, IL7, SH3BGR, P2RY8, IL36R, MCAM, PRDM1, CACNA1H, PAPPA, CAMK1D, OLFML3, LRRC25, PTPN22, CYP2J2, FAM110B, CNKSR2, ZNF254, TGM1, DNASE1L3, S1PR1, DNAJB9, FCGRT, FZD8, FKBP7, SERPINA5, ATP1A2, N4BP2, CD3E, PTX3, TRPC1, CD302, CFH, SLIT2, B3GNT8, MCF2L, FHL1, TM4SF18, CC2D2A, TNC, ABCA3, RNASE4, RAMP3, CKM, TLR7, HIC1, CDHR1, CD7, LAMC3, ZBTB7C, TGM2, TTC28, IGF1, CCN5, APBA2, DOCK4, WFDC12, CADPS2, CYP4F22, GAS7, MAP6, PLA2G4C, PLCL1, BST1, PGBD5, CXCL12, ADARB2, USP2, TMEM170B, HSPE1-MOB4, TSPAN4, EMILIN1, MLIP, PELI1, BARX1, ADGRL2, DCN, PTPN7, GGT6, PLAAT5, SERPINF1, MAOB, WTIP, PRKD1, PLXND1, CSGALNACT2, SULF1, CDKN2AIP, TMEM100, PRIMA1, BCL2, TNRC6C, KLHL8, BMPR2, CD79A, TMEM204, LZTS3, GNB4, SLC9A4, DIPK2B, SULT2B1, YPEL2, RPSA2, TBC1D4, TMPRSS11A, THEMIS, ADH1B, SLURP1, DIO2, SLC6A15, ADGRB1, CARD9, ACTN3, TMEM154, GATM, GALNT16, TSHZ2, SSC5D, SPON1, SPRR2E, SAMSN1, CTHRC1, RENBP, GPRASP2, ABLIM2, FMOD, ANKRD44, SNRPN, AKT3, FCER1G, ZNF626, SLC43A1, SERPINB9, GFRA2, FAM78A, S100B, ADAMTS8, C1QA, PLCXD3, CD3D, SOX6, COL5A3, PPP1R3C, ITGAM, RHOJ, RCN3, TENT5C, TGM7, ADAM22, FAM25C, VSTM4, ABCA8, EMILIN3, GPM6B, BICDL1, MTF1, FRY, EPB41L3, DACT1, CD300A, SYNGR1, TRA, TNFRSF4, POU2F3, IGSF6, UTRN, ENPP2, CNTFR, BBOX1, RAB6B, RNF11, NTRK2, NPR2, LAIR1, ESAM, DCUN1D3, ENDOU, CACNA2D1, RAB11FIP2, EPHX3, HRC, CDKN2B, CFTR, PCDHB10, PLAGL1, COL6A2, MPEG1, RHOBTB1, TRIB2, RTL5, COL3A1, NOVA1, PRSS27, CNN1, HNMT, RUNX3, ZCCHC24, HOXD8, ARMCX2, EPHB1, ASPG, GPD1, NCCRP1, PITX1, MOB4, CLIC6, NFIX, CCR6, TAGAP, SPRR4, ZAP70, SCML2, CALHM6, EPB41L2, CA3, NME4, MYOM3, RNF144A, CBFA2T3, IGSF10, SPINK7, ACTA2, SLITRK4, ICA1, GPR183, PNPLA8, TMPRSS2, EDA2R, SH2B3, SHE, ZNF22, IFI44L, CACNA1D, FOXN2, KLHL28, ZNF107, CSRNP1, GARRE1, LYVE1, CDK19, GJB2, APOD, CLCA4, ITPR2, PRICKLE2, BOC, CHRDL1, ADGRF5, ATP10D, CWH43, CR1, CYP7B1, MPZ, BDH2, CD52, FAM117B, IL6, PLBD1, FBLN5, SLC26A2, SPRR1A, ADH4, INPP5D, ARHGAP31, C11orf96, EGR3, ENHO, TEC, SLITRK2, SELPLG, SH3BGRL, SCN3A, CLIC3, ACTA1, ARAP2, CAB39L, TRPS1, KLF11, KRT16, ASB2, WFDC5, GZMM, CACNA2D3, DEGS2, FAM13A, AFDN, LPIN1, ARHGEF15, ATP2B2, PAMR1, KCNMA1, UPK1A, ARL5A, TSPAN8, COL1A1, PILRA, NHSL2, MUC15, LTN1, CD2AP, EHD3, CLDN5, C21orf91, GPR15LG, IRAK3, PIK3CG, AXIN2, PPP1R3B, LACC1, PLA2G3, SLC4A7, ZNF135, EGFLAM, KRT6C, ADAMTS17, ZNF608, LY86, SOD2, KRT6A, TPST1, NR4A2, PCSK2, TMTC2, LEPR, TNFSF12-TNFSF13, MAP2, FAM241A, SCARF1, GPSM3, GPR65, BAZ2B, CLCN3, GSTM3, PPP1R15A, TRIM56, FABP4, ZNF25, ADGRA2, ENTREP1, CXCL14, CPXM1, HAVCR2, CDK5R1, ADCY4, ST8SIA4, A2ML1, CPEB1, CCDC126, KLHL11, IMPA1, SOX18, SLC8A1, IRF4, MOB1B, SDC2, ENPP1, STAB1, CAMK2D, SMTNL2, NLRP1, CRNN, CAND2, GK, EDEM3, NPR1, EPGN, TGFBR3, LDLRAD3, IGF2, CNTN4, TMPRSS11B, MGLL, ITGA4, TBC1D10C, BGN, ERN1, RCHY1, NEB, MAL, PCDH12, MYCT1, RAD54L2, AEBP1, SLC16A6, SELL, GJA1, PTN, AXL, RGN, SLC16A4, RPS6KA2, MEGF9, CX3CL1, WSCD2, ACOX2, HMOX1, DLG2, SAMD5, RORC, HEPH, NAALAD2, ARG2, MAN1C1, EMID1, SRPX, CD40, FBXO17, LRRC17, MATK, FLNC, CRYAB, CFAP97, TTC39A, MUC21, IL2RB, TSPAN7, IGFBP2, CNKSR3, LUM, EBF4, RGS5, KCNN3, MAML3, ANXA6, RAET1L, FCGR2C, CNFN, TXLNB, PEAK1, RCAN1, DYNAP, SP140, PI3, PROS1, CYYR1, NIPAL1, HTRA3, UPRT, PPM1M, ITGA7, CTAGE6, NNMT, ADAMTS9, SLC13A4, PLXDC2, KCNE4, SGMS2, LIMS2, CPNE8, KRT222, NFAM1, CCM2L, NEGR1, FEZ1, IGSF1, FGL2, GPR155, HSPA6, CPVL, ARHGEF12, ETV1, C1R, FGD5, OLFML1, HBEGF, CTSS, DIO3, CCR7, CEP15, RBMS3, SLC38A4, MSRB3, TGFB3, LOC728392, FOXP1, RAMP2, WIPF1, ELL2, MORC3, SLIT3, EBF2, BARX2, PLK3, HLA-DRA, MDM2, IRAG2, EHF, PI16, CAPN5, UBL3, TUBB2B, IPMK, TMEM200B, ACAA2, STAC3, MVB12B, NCOR2, RHCG, RARRES2, IL3RA, CALD1, MSR1, CYBRD1, ROCK2, MTSS1, FMO1, SLC5A1, DTX1, EDA, AS3MT, GLTP, TNS1, CRMP1, KCNQ1, HAL, BNIP3, AASS, GAS1, GJA4, KIF5C, C1QTNF1, NRCAM, FAM171B, CSF1R, PIM1, APPL1, IGFBP4, FGF18, SGK2, LTB, MMP23B, CDH19, SNRK, MEOX2, PM20D2, GRHL3, IVL, NUCB2, PCDHGB6, CDKL5, CIDEC, ANGPT2, PCDHB7, NEK7, SPARC, SLC16A11, TRPC6, GRB10, IL36G, PDE6B, TM4SF1, TMOD2, RIMS4, PCDHGA12, PRKAR2B, RPS6KA6, RASSF2, TBX15, TNFAIP3, HLA-DQA1, SYT11, ARHGEF25, ADAMTSL1, TIMP4, CEACAM5, ADAP2, KIAA1755, EEA1, BMP6, AKAP19, SLC38A3, SELENOP, CDON, TET3, SGCD, COL5A1, PTGER3, RNF150, ZBTB16, CCL21, SECISBP2L, BEX4, PGLYRP3, SOWAHC, PDZRN3, TSPAN11, GNG7, GEM, TMEM176A, USP53, OGFRL1, ZHX1, SLC49A3, TTC7B, ADCYAP1R1, RASGRP2, FBLN7, CST6, SPNS2, DMKN, MX1, MEF2C, JAM3, NBEA, ANKRD6, CALB2, ATP2A3, NAALADL1, AOC3, TRIM72, NR3C2, ABCA6, CYP3A5, FILIP1, STRN, ADARB1, GMFG, PLPP7, ZNF662, STOX2, EDNRB, RASIP1, SPOPL, RASGRF2, TDRP, IL34, CCN4, CLDN4, CNPY4, NRIP1, MAN1A1, TFCP2L1, XYLT1, TTC9, NES, DEFB103A, RBP7, GOLGA4, FIBIN, AQP1, TNS2, ARL5B, ADH7, CAVIN2, CHST1, SLC2A13, ZNF177, KRT24, ANK3, LTBP4, CXCL17, ECHDC3, PIKFYVE, ABLIM1, FOXP2, EFNB3, MMP9, SEMA5B, COL6A3, MT1H, F10, TSPOAP1, PTP4A3, TMEM176B, ZNF677, PDE3B, SCNN1B, GZMK, CEACAM6, CD53, HOPX, DTNA, FGD2, ADA2, MGAT4A, KRT31, COXFA4L3, HSD11B1, FOXP3, RC3H1, SASH1, PDK4, PGM5, MAFF, SHISAL1, SCN3B, SLC28A3, SFRP5, CEACAM1, CCNG2, CYP2R1, CASS4, ETV5, FBXO40, IL32, CARMIL3, OTOP3, ADCY5, SLC30A4, SPRY2, ZDHHC14, GLT8D2, C11orf21, RNLS, EIF4EBP3, DSG3, ITSN2, TGM3, DSC2, GREM2, BMI1, CD274, FGFR1, RFTN2, CTSO, SUSD5, G0S2, SEMA3G, SPAST, TNF, SLPI, PDE1B, GJA3, MXRA8, PID1, CREBRF, ZNF418, KIF26B, LARGE2, FN1, FCHO2, RCSD1, LGI3, SEMA6C, PRKN, XG, DAB2, SLC6A4, FBXL5, AOX1, WNT5A, GUCY1B1, ARHGAP40, CRTAM, GIMAP2, DOCK10, FERMT2, DKK4, MAP9, MERTK, RFX3, SGSM1, RPTN, ATF3, LEF1, ST6GALNAC3, ISLR, INO80D, TNNC1, MPZL2, ADAMTS1, CD96, RADIL, DCT, METRNL, NPAS3, HSPB6, CRABP1, ENPEP, PLXNC1, RASGEF1B, SERPINB4, LRRC3, PDLIM3, ARMCX1, LNPEP, SSTR1, BMP2K, SNX31, CP, HIVEP2, SLC16A7, ARMH4, AKAP12, ATP6V0A4, CLIC2, ITPR1, LGALS7B, TMEM178B, HIPK3, MAMDC2, S100A12, IL36RN, MASP1, ITIH5, EVI2A, LRRC2, MAP3K20, HEPHL1, EMX2, ARHGEF9, PTGDS, RNF125, CCDC88C, ADAMTSL2, ZNF711, SLC4A4, DUSP23, DIAPH2, KRT78, STARD9, CLEC3B, PHACTR1, APOE, CRTAC1, THY1, MAGED4, ECM2, BNIPL, TICAM2, ABI3BP, CD3G, SERPING1, P2RY14, NLRP3, HS3ST2, UGT1A7, KLK13, ROBO3, DYNLT3, PLVAP, MYLK2, VIM, AFF1, AZGP1, FXYD6, HAAO, FLT3, JAK2, RASL12, CALCRL, GULP1, CRLF1, ZFP28, DIXDC1, TUB, RGMA, XAF1, SLA, BST2, HLA-DOA, NCAM1, ADGRD1, DENND2A, PANK1, FBLN2, BACH2, COL8A2, CD28, ETNK2, KDM5D, KLK5, ITGAL, KPRP, TRHDE, TMEM220, GABPA, PHC1, MCOLN2, S100A8, ELAPOR2, SERPINB3, LILRB1, ARL4C, ANKRD35, LRP3, ARG1, CCSER2, APLN, ADCY2, CIMAP2, RGS4, TSPAN33, JSRP1, DOCK2, TMOD1, DUSP5, MAP1B, SYNE3, SERPINB1, DCP1B, ZNF460, THBS2, MAP3K9, FAM3D, GCNT3, HLA-DQB2, FAT4, PRKG1, RASSF4, BMERB1, RGS6, ZNF292, CFLAR, FUT2, PCOLCE2, CYTH4, CTF1, FAM47E-STBD1, CRISPLD2, MAPT, SVIL, CLMP, GSTM5, SLC1A2, AGT, FAM110D, SDR16C5, CA12, VCAM1, RBP4, SOX9, AMOT, MBD5, HYDIN, TCF4, A2M, ARRDC3, IFI27, PRG4, ZNF426, GDPD3, GUCY1A2, CD163, LSAMP, TAF4B, CCL2, PHYHD1, CPS1, FZD4, ANO5, KRT2, KLHL30, GFPT2, FBN1, TRO, PPP1R1A, LMO2, SYNPO2L, ITGA9, DSG1, ADAMTS10, CACNB4, AMPH, DOP1B, MTURN, GRPEL2, KLB, PAIP2B, N4BP2L1, ACVRL1, MAGEH1, FLVCR2, ZFP36, PBRM1, SOD3, SH3KBP1, HIF3A, NAP1L3, OLFM2, PRDM5, ARC, MRAS, ERG, HYCC2, CREB3L2, UBE2QL1, MYH11, FYN, CPEB2, KLK12, S100A14, PDZK1IP1, JCHAIN, SMTNL1, DDI2, CYP2C19, OSR1, EVC2, HLA-DRB1, NAGK, EMP1, SV2A, ALOX5AP, LYSMD3, ARHGAP30, ELFN1, DIRAS3, RNF212, MSC, USP51, PRKG2, ZBED6, PRELP, LIX1L, LMTK1, PTPRN2, BTK, TNFRSF1B, PRLR, ANK2, RND3, MFAP4, KYNU, ICOSLG, TSPAN18, MDFIC, ALDH1A2, SOX10, SACS, NALF1, FERMT3, MSX1, BACH1, SPINK5, ADAM28, CREB5, VSIG8, PLIN4, IGFBP5, NLGN3, EBF1, GAB1, SLC10A6, COL21A1, GRAP2, SLC24A3, CPEB3, INS-IGF2, TMEM229B, PLEKHO1, CD83, POMK, GASK1B, GPC3, FUT6, MGP, ABCB1, MACF1, KRT4, CYP26B1, RARB, CXCR2, DISC1, RLIG1, UTY, FLG2, DLL4, GPR4, PERP, WNT11, PDE10A, LY6D, RNASE1, CHDH, C3orf80, TAMALIN, ROBO2, PCP4L1, SCN4B, DSC1, CDH16, TMEM132C, GJA5, SUSD4, SLCO2A1, YBEY, ZFHX2, CSF2RA, ATP10B, NAMPT, SPRY1, PARVB, KCNJ2, NRXN1, ZFAND4, CCL5, TET2, KLRK1, C1S, DLG4, CH25H, OTUD4, PDE2A, DIP2C, KCNJ8, ERV3-1, ACAP1, KATNAL1, TAGLN, KIF5B, NEUROD2, AIF1L, RCAN2, STK40, PAQR5, SERPINB11, HDAC4, ARHGAP4, SLC17A9, IL33, SLC40A1, GSPT2, ENTPD1, RALGAPA2, EVI2B, RGL1, P3H3, PPP1R16B, MAP1A, SLC9A9, TM6SF1, SAMHD1, CEACAM7, RNF180, CA13, SFRP1, PKIB, BRSK1, KCNJ5, CD37, RAB5A, RHEX, SLC38A5, COL15A1, TUBB2A, SPATA18, RASGRP1, RASSF9, STX11, IFITM2, DAPP1, HIPK2, STX12, RNF130, RAP2A, HMGCS1, IL1R1, FLT4, RFTN1, PLCB4, LY6G6C, CXCL2, SACK1G, TRIM24, HERC6, PDE6A, TTN, HSPB7, HBA1, KLF4, FOXN3, CD163L1, F13A1, GJB6, GIMAP1, SFRP2, ITGB3, GAB3, ZC2HC1A, ZEB2, ZC4H2, TRAF3IP3, MRC2, ADIPOQ, MS4A2, HIPK1, THSD7A, EREG, LCP1, LGALS2, ISM1, PNRC1, FNDC4, RPH3AL, SLAMF7, MYB, AVPR2, FOS, PSTPIP1, ZNF800, NFIB, COL1A2
Column: 41598_2019_44143_MOESM4_ESM.xls-Sheet1-Unnamed_24
Caption: Dataset 3

Genes (749): KNTC1, RHPN1, KIF14, TMEM156, VSTM2L, MCM7, DOK1, BCAT1, DUSP6, CCDC14, PDCD2L, TBL2, SCRN2, EBF4, CDH4, SLC35H1, IL12A, XYLT2, DNMT3B, SSH1, EPOR, HSPBAP1, EPHB2, CAD, STX16, TMED7-TICAM2, STRIP2, SIRT5, ARHGAP40, GSDME, SEZ6L2, LAMC2, IQCB1, MICB, CHTF18, LARP6, DEMA1, SLC25A27, SMS, SF3B6, NTN5, POLG2, PABPC1L, GRAMD2A, CDCA5, NGFR, ARHGEF2, UPP1, ARMC9, TMEM132A, MMP14, PRSS53, TOR4A, TMEM229B, TMEM198, TOMM34, PIGL, NTMT1, KRABD3, PMEPA1, PREB, GPSM1, DOC2A, XRCC4, METRN, CDC25C, BATF2, DGUOK, KCNJ14, TAS2R5, COL27A1, COX6B2, SNRPA1, GGT7, DOK7, RNASEH2A, NEK3, RFC4, NUF2, CDC20, PIGT, RAI14, CCND2, SERPINA1, HAGHL, PACC1, METTL27, LAMB3, ONECUT2, CBARP, MAPK12, INHBB, EPB41L4B, SLX1A, PRCD, ACOT7, RAD52, CDKN3, CDC42EP3, IGF2BP3, SLC26A6, NCAPH, ENO2, EME1, KRT86, IL11, BCAS4, CLDN16, MPP3, CHCHD6, C1QL1, DDIT4, GDPD5, CKAP2L, ERCC2, PUDP, PRKCE, HMGA1, STC2, DDX11, RUMY1, FAM20C, HOXD9, ASNS, GUCA1B, C1QTNF6, GOLGA8B, CCDC71L, HDDC3, PRR5L, MICAL2, NIPSNAP1, MTG2, AUNIP, FKBP11, PDIA6, HDAC9, FBXO2, ABCA2, GFPT1, ALCAM, CMSS1, NT5M, BUB1B, TSPAN1, MELTF, LMX1B, OCIAD2, GRIN2D, PDIA5, RHPN2, MGAT5B, CCDC78, MC1R, CDCA8, ACP6, CLMB, RILPL1, CDCA3, DHODH, KRT81, ALDH1L1, CDK2, SNAPC1, DLX6, KCNN4, YY2, E2F1, AGAP9, HGH1, EIF2S3, GALNT14, ZNF215, ITPR3, TTC7B, PET117, SDSL, TONSL, ZNF23, CEP164, MICA, KCNF1, PDRG1, TMEM44, NOL7, HMBS, KRT8, GSDMB, APLN, CENPH, DDIT3, PDHA1, RP9, AGAP6, COL9A3, GFI1, UNC119, SLC25A35, HROB, RAB34, SAT1, XRCC3, GNB3, SHANK2, UQCC1, MED12L, SAXO4, HPCAL1, ADGRB2, SH2D5, SLC7A6OS, KRT7, UCN, IER5L, SEMA3A, PLOD2, MTHFS, POGLUT2, ELFN2, ZNF385C, DYSF, RTTN, KYAT1, UBE2S, CENPA, CPAP, KIF2C, SPHK1, BEGAIN, CIBAR1, MT1F, SH3KBP1, IL24, UBE2C, AURKA, LAMA5, MTHFD1L, CFAP119, HES6, CALU, PSAT1, HOXC6, ZNF165, MYBL2, CCDC9B, SLC52A1, PIMREG, SLC45A3, NFKBIL1, TGM2, HJURP, ISYNA1, ACTN1, MED22, MAD1L1, NSUN5, DCBLD2, ELOVL5, FAHD2A, BRCA1, PADI3, ADAMTS13, ZNF783, STX1A, KLHL35, RAB3B, DIAPH3, RUMY2, VARS1, TUSC3, LEMD2, TMEM39A, SNPH, PROCR, FAM169A, AURKB, MEIS3, FOXL2NB, BBC3, DENND5B, TUBG2, NT5C, TRABD2A, RPL22L1, ACP7, MTHFD2, TP53I13, ARVCF, MRPL17, KIF23, PRIM2, COX17, TGFBR3L, KDELR3, PXN, QSOX2, MTFR2, CDCA7L, FAH, CARS1, GSTO1, DUSP9, LAMA3, OLR1, PFDN4, BCAR3, GAD1, PHLDB2, CENPK, BDNF, CHPF, TM4SF19, HTR7, ZFAND1, AGRN, EPCAM, SLC68A1, SLC39A13, HYOU1, SNX10, RBCK1, KRT80, B4GALNT1, PNPLA3, SLC46A1, NECAB3, SLC4A5, TMEM42, ACD, ZNF281, DDX43, ACY1, ZNF354A, PKMYT1, BEST4, PSTPIP2, AHCY, SPIRE1, KCNH3, TRIB3, NEK6, NEMP1, PGF, PIP5KL1, TVP23C-CDRT4, INHBA, WFDC2, PTPRU, KHK, ADA, NUP210, HTR1D, ARFGEF3, IFIT2, DNTTIP1, RELL2, CCNJL, CKS1B, IRF5, POLQ, CDH3, RHEBL1, HS1BP3, MOGS, MORN4, MT1E, COL7A1, DNAJC6, MBTPS2, ICAM5, SLC9A5, TSPAN15, FANCI, MAD2L1, FGFR4, BOD1, SPECC1, BID, CDK5RAP1, CCNB1IP1, BOLA3, TCEA2, WDR27, GRM4, LOXL2, CFAP263, TMEM177, CENPO, CDC45, COPG1, HPCAL4, GSS, DENND3, RANGRF, PYCR1, KHDC1, MKS1, MRM1, SLC35B2, PANX2, BCLAF3, EXOSC5, ADAM19, IRX1, LITAF, SEMA7A, IAH1, ADAP1, OSBPL7, ASB1, HID1, ANKRD13B, ZNF768, PTPDC1, FAM241B, MISO1, CLCN2, ZP3, TMEM268, SERINC4, ZFPL1, SERPINA5, RSPO4, HEATR6, PDXP, STRC, TEDC2, EIF5A2, BCL2L1, AMH, RECQL4, ECT2, NIT2, SMURF2, STMN3, PLXNA1, ARAP3, CPZ, PCCB, RNF215, PPP1R35, FHOD3, MNAT1, BLM, CTNNAL1, SPRY4, LIG3, NBPF3, CCNO, APLP1, PDP1, MOK, TNFRSF10D, TK1, IRX2, TAF1D, UBE2T, SCD, AGMAT, VEGFA, RAG1, GNPDA1, SPR, CMTM4, SLC39A4, OVGP1, MRGBP, LIF, SPOCD1, EVA1A, HOXA10, TTI1, FLOT1, ITPKA, IL1A, CRACR2B, PGGHG, ZNF789, SLC13A3, LDHB, TG, BRSK1, OGT, GDF15, ABHD10, SAA2, SPINDOC, GAREM2, AOC2, SPHK2, TFDP2, WRAP53, TLE6, GAA, PLAU, RAC2, PARP12, GLS2, VAV2, FAM181B, TRAIP, ARHGAP22, FAHD2B, DEPDC1B, COL4A2, COL13A1, ATP6V1E2, DHDH, WNT3, BCAR1, NKX3-1, CFAP251, CCDC24, SCML1, NAT9, GREB1, P2RX4, CEP290, KMT5C, RAB17, MT2A, EIF4EBP1, PRTG, ADM5, HAP1, TRIP13, PDIA4, ASIC1, CPNE1, WDR54, SPEG, TOX2, DNAH5, BCL2L12, IGF2BP2, MANEAL, TPRA1, CERCAM, ASAP2, SLC4A3, MAP6D1, SPRED3, OASL, NOG, LRIF1, ABCC3, SPAG4, SLC16A3, TMEM52B, KREMEN2, FUOM, SMKR1, GALNT6, RUNX2, XDH, CLDN15, KNDC1, TNFSF15, PCED1A, PLOD3, KIF18B, IMPDH1, ACAD11, GPRC5C, PRELID3A, MYBBP1A, AARS1, PTPRH, SPC24, AGBL5, SPATA20, HMGA2, ACOT9, MAD2L2, PLAG1, ENGASE, RUVBL1, NSMF, HSF2BP, CETP, CCNB2, ITGB4, RHOBTB3, RPL39L, MATN3, SCN3B, TROAP, PPP1R26, DCPS, NDUFC2-KCTD14, PSMC3IP, PAQR6, POFUT2, SHMT2, ANKRD36B, ETV5, SCRN1, KAZALD1, CDC42EP5, CLDN4, SUPT7L, PLCXD2, NKX1-2, TMEM97, PALM2AKAP2, TLL2, ZNF697, APOO, SLC25A37, GATA6, E2F7, LIMA1, RASD2, RAB43, L1CAM, KAT2A, ROBO3, SNAPC4, HSPA5, TCOF1, SIX4, SEMA3B, SPAG5, FBN2, DNHD1, CD40, PCSK9, ARHGAP8, AMIGO2, ECE2, MCM2, YDJC, CDC25A, NEURL1, SLC25A36, NAT14, P4HA1, CAMK2N1, ATP7B, LRRC23, KNSTRN, CDC6, PLK1, DNAJC12, ERFE, CCDC136, P3H4, RGS19, FDX2, AIFM3, ZNG1E, RASGRF1, SEMA4F, RBM38, ACSS2, FRMD5, QPCTL, LIPG, MYBL1, QTGAL, POLE4, HRK, NBPF15, MISP, ETV4, TPX2, CHLSN, RAD54B, ENTR1, CUL7, CAPRIN2, PROSER2, PVR, DPH7, MDK, SMYD5, DZIP1, RHOF, ADAT2, B3GNT3, FHL2, GFER, SMPDL3B, KRT18, PRDX4, PLD6, PTPRJ, FEZ1, SLC12A4, FAM216A, ARHGAP29, TIMCC, SDK2, CCDC40, IL1B, GEMIN2, MRPL2, RSKR, RUNDC3A, SLC29A2, TESMIN, LY6K, MMP11, BUD23, PTRH1, FKBP10, ZNF232, AMOTL2, RIPOR3, DGKD, ALG3, RUMY4, NLE1, MECR, TMEM263, DDX19B, FADS3, NCEH1, BIRC5, IQGAP3, UQCC2, REEP2, LRFN4, P2RX5, C17orf75, ADAM12, ITGA3, KCNAB3, DNAJC25, ARFGAP1, TINAGL1, ST6GALNAC5, SLC2A6, LPCAT1, ARRDC4, EXD3, TNFRSF10B, SEL1L3, PCK2, CCT7, POC5, FSTL3, PCED1B, TGFBI, RTN4R, FXYD5, ADTRP, PFAS, HOXA1
Column: 41598_2019_44143_MOESM4_ESM.xls-Sheet1-Unnamed_32
Caption: Dataset 3

Paper: PMC6547758 (part 2 of 6)
